Paper: PMC3171153
Source: Rummagene, which extracts columns of genes from supplementary tables. Genes are given as human symbols even where the study used another organism, and not in the table's order.

Column: main.nxml--Target
Caption: generated new clones by partnering VH chains with new VL chains, as summarized in **Table 1**  Selection summaryLYNVAV1NCK1ZAP70PTPN11CCRKLCKSHC1
Genes (7): CRK, LCK, LYN, NCK1, SHC1, VAV1, ZAP70
